Paper: PMC3899771
Gene lists read by software from the paper's tables and supplementary files (Rummagene). Names were converted to human gene symbols, whatever the organism studied; row order is not kept.

Column: bjc2013745a.nxml--Unnamed_0; bjc2013745a.nxml--Cytokines_MMPs
Caption: and colorectal liver and lung metastases (Figure 1). Significant differential expression (P<0.05) was found (**Table 2**)  Tumour-site-dependent expression analysis of nine angiogenic cytokines and eight matrix metalloproteinases (MMP) in tumour cells and adjacent tumour stroma from primary colorectal cancer (n=25), colorectal liver metastases (n=25) and lung metastases (n=25)Angiopoietin-2FollistatinG-CSFHGFIL-8LeptinPDGF-BBPECAM-1VEGFMMP-1MMP-2MMP-3MMP-7MMP-9MMP-10MMP-12MMP-13
Genes (10): MMP3, PECAM1, MMP7, MMP10, MMP13, VEGFA, MMP2, MMP12, MMP9, HGF
